Paper: PMC11181634
Source: Rummagene, which extracts columns of genes from supplementary tables. Genes are given as human symbols even where the study used another organism, and not in the table's order.

Column: 13098_2024_1365_MOESM1_ESM.xlsx-DEGs-MSC_DEGs_in_the_diabetic_microenvironment
Genes (41): ABCG2 ADIPOQ ALDH1A1 APC BAX BMP1 CCL2 CCNA2 CCNE1 CDK1 COL1A1 CXCL12 DGAT1 DLK1 DTX2 FABP4 FIS1 FOXA2 FOXO1 GJA1 GJB1 HK2 IL1B IL6 IRS1 ISL1 KAT2A KAT8 LIN28A MFN1 MMP2 NOTCH1 PARD6A PFKM PRKN SIRT1 SOD1 TCEAL1 TERT TNF VEGFA

Column: 13098_2024_1365_MOESM11_ESM.docx-0-Gene
Genes (15): CDKN1A CXCR4 IGF1 IL6 IL6R POU5F1 PPARG RUNX2 SIRT1 SOX2 TERF1 TNFAIP6 TNFRSF1A VEGFA XRCC5
